Paper: PMC7144616
Gene lists read by software from the paper's tables and supplementary files (Rummagene). Names were converted to human gene symbols, whatever the organism studied; row order is not kept.

Column: mmc2.docx-2-model
Caption: Multimedia component 2
Genes (19): C2 NDUFA2 C4A C12orf57 DIO2 MAB21L3 ENPP3 CENPX UBA7 DIO3 PLEKHM1 CD80 ACKR2 C5 C6 TWF1 C3 C7 C9
